Paper: PMC5584257
Source: Rummagene, which extracts columns of genes from supplementary tables. Genes are given as human symbols even where the study used another organism, and not in the table's order.

Column: oncotarget-08-51402-s003.xls-Sheet1-Unnamed_1
Caption: then compared the up- and down-regulated genes separately to identify common genes (Figure 3B, **Supplementary Table 2**)
Genes (35): CAVIN2, CBX5, COBLL1, COX7A1, CTSC, CYP2U1, FAM167A, GALNT12, H2AC6, H2BC12L, H2BC5, HKDC1, IGFBP3, IL7R, KRCC1, LETM2, LOX, MARCKS, MPP7, NCALD, NEK3, NEXN, NT5E, RBM4, RBMXL1, RHOB, RNF144B, RWDD2B, SERPINE1, SESN3, SMIM14, TMEM200A, UBE2J1, WDR37, ZCCHC24
